Paper: PMC8916586
Gene lists read by software from the paper's tables and supplementary files (Rummagene). Names were converted to human gene symbols, whatever the organism studied; row order is not kept.

Column: Table2.XLSX-Table_S2-Unnamed_1
Caption: Click here for additional data file
Genes (51): AIM2, BAK1, BAX, CASP1, CASP3, CASP4, CASP5, CASP6, CASP8, CASP9, CHMP2A, CHMP2B, CHMP3, CHMP4A, CHMP4B, CHMP4C, CHMP6, CHMP7, CYCS, ELANE, GPX4, GSDMA, GSDMB, GSDMC, GSDMD, GSDME, GZMB, HMGB1, IL18, IL1A, IL1B, IL6, IRF1, IRF2, NLRC4, NLRP1, NLRP2, NLRP3, NLRP6, NLRP7, NOD1, NOD2, PJVK, PLCG1, PRKACA, PYCARD, SCAF11, TIRAP, TNF, TP53, TP63
